Paper: PMC8774279
Gene lists read by software from the paper's tables and supplementary files (Rummagene). Names were converted to human gene symbols, whatever the organism studied; row order is not kept.

Column: v1.xml-Table_1-Phosphorylated_Receptor_Tyrosine_Kinase_RTK
Genes (15): AXL, EGFR, EPHA1, ERBB2, FGFR2, FGFR3, FGFR4, IGF1R, INSR, MERTK, NTRK1, PDGFRB, RET, TEK, TIE1

Column: v1.xml-Table_2-Phosphorylated_Receptor_Tyrosine_Kinase_RTK
Genes (8): AXL, EGFR, EPHB2, EPHB4, ERBB2, FGFR3, IGF1R, NTRK3
